Paper: PMC10316278
Source: Rummagene, which extracts columns of genes from supplementary tables. Genes are given as human symbols even where the study used another organism, and not in the table's order.

Column: 2022_281806_KIM_SUPPL.pdf-1-Gene_ID
Genes (24): SF3B1, PPM1D, NPM1, EZH2, CBL, NRAS, GNB1, IDH1, KIT, SMC3, SRSF2, JAK2, MYD88, NOTCH1, CALR, TET2, MPL, BRAF, FLT3, DNMT3A, IDH2, WT1, PTPN11, KRAS

Column: 2022_281806_KIM_SUPPL.pdf-2-TP53
Genes (8): ASXL1, U2AF1, STAG2, GNAS, SETBP1, RUNX1, SMC1A, CEBPA
